Source: Rummagene, which extracts columns of genes from supplementary tables. Genes are given as human symbols even where the study used another organism, and not in the table's order.

Genes (6): NEK1, NEK7, NEK2, NEK11, NEK10, NEK6
Column: molecules-25-01778.nxml--NEK_Targets
Caption: targets for various diseases, several inhibitors have been described as having effects against NEKs. **Table 1**  Drugs and inhibitors of NEK family membersNEK1NEK3NEK4NEK5NEK9NEK11NEK2NEK6NEK1NEK7NEK10NEK11

Paper: PMC7221840
